Paper: PMC13698006
Source: Rummagene, which extracts columns of genes from supplementary tables. Genes are given as human symbols even where the study used another organism, and not in the table's order.

Column: v1.xml-Table_2-Repair_enzymes
Genes (8): SIRT5 HDAC6 FN3K SIRT3 SIRT1 PDIA3 PADI1 SIRT2
